Paper: PMC12715911
Source: Rummagene, which extracts columns of genes from supplementary tables. Genes are given as human symbols even where the study used another organism, and not in the table's order.

Column: 13567_2025_Article_1675.nxml-Table_1-Genes
Genes (7): FTH1, GPX4, IL6, NQO1, SLC7A11, PTGS2, GCLC
